Source: Rummagene, which extracts columns of genes from supplementary tables. Genes are given as human symbols even where the study used another organism, and not in the table's order.

Genes (1609): ADNP, ADNP2, AEBP1, AEBP2, AHCTF1, AHDC1, AHR, AHRR, AIRE, AKAP8, AKAP8L, AKNA, ALX1, ALX3, ALX4, ANHX, ANKZF1, AR, ARGFX, ARHGAP35, ARID2, ARID3A, ARID3B, ARID3C, ARID5A, ARID5B, ARNT, ARNT2, ARX, ASCL1, ASCL2, ASCL3, ASCL4, ASCL5, ASH1L, ATF1, ATF2, ATF3, ATF4, ATF5, ATF6, ATF6B, ATF7, ATMIN, ATOH1, ATOH7, ATOH8, BACH1, BACH2, BARHL1, BARHL2, BARX1, BARX2, BATF, BATF2, BATF3, BAZ2A, BAZ2B, BBX, BCL11A, BCL11B, BCL6, BCL6B, BHLHA15, BHLHA9, BHLHE22, BHLHE23, BHLHE40, BHLHE41, BMAL1, BMAL2, BNC1, BNC2, BPTF, BRF2, BSX, CAMTA1, CAMTA2, CARF, CASZ1, CBLL2, CBX2, CC2D1A, CCDC17, CDC5L, CDX1, CDX2, CDX4, CEBPA, CEBPB, CEBPD, CEBPE, CEBPG, CEBPZ, CENPA, CENPB, CENPS, CENPT, CENPX, CGGBP1, CHAMP1, CHCHD3, CIC, CLOCK, CPEB1, CPXCR1, CREB1, CREB3, CREB3L1, CREB3L2, CREB3L3, CREB3L4, CREB5, CREBL2, CREBZF, CREM, CRX, CSRNP1, CSRNP2, CSRNP3, CTCF, CTCFL, CUX1, CUX2, CXXC1, CXXC4, CXXC5, DACH1, DACH2, DBP, DBX1, DBX2, DDIT3, DEAF1, DLX1, DLX2, DLX3, DLX4, DLX5, DLX6, DMBX1, DMRT1, DMRT2, DMRT3, DMRTA1, DMRTA2, DMRTB1, DMRTC2, DMTF1, DNMT1, DNTTIP1, DOT1L, DPF1, DPF3, DPRX, DR1, DRAP1, DRGX, DUX4, DUXA, DZIP1, E2F1, E2F2, E2F3, E2F4, E2F5, E2F6, E2F7, E2F8, E4F1, EBF1, EBF2, EBF3, EBF4, EEA1, EGR1, EGR2, EGR3, EGR4, EHF, ELF1, ELF2, ELF3, ELF4, ELF5, ELK1, ELK3, ELK4, EMX1, EMX2, EN1, EN2, EOMES, EPAS1, ERF, ERG, ESR1, ESR2, ESRRA, ESRRB, ESRRG, ESX1, ETS1, ETS2, ETV1, ETV2, ETV3, ETV3L, ETV4, ETV5, ETV6, ETV7, EVX1, EVX2, FAM170A, FBXL19, FERD3L, FEV, FEZF1, FEZF2, FIGLA, FIZ1, FLI1, FLYWCH1, FOS, FOSB, FOSL1, FOSL2, FOXA1, FOXA2, FOXA3, FOXB1, FOXB2, FOXC1, FOXC2, FOXD1, FOXD2, FOXD3, FOXD4, FOXD4L1, FOXD4L3, FOXD4L4, FOXD4L5, FOXD4L6, FOXE1, FOXE3, FOXF1, FOXF2, FOXG1, FOXH1, FOXI1, FOXI2, FOXI3, FOXJ1, FOXJ2, FOXJ3, FOXK1, FOXK2, FOXL1, FOXL2, FOXM1, FOXN1, FOXN2, FOXN3, FOXN4, FOXO1, FOXO3, FOXO4, FOXO6, FOXP1, FOXP2, FOXP3, FOXP4, FOXQ1, FOXR1, FOXR2, FOXS1, GABPA, GATA1, GATA2, GATA3, GATA4, GATA5, GATA6, GATAD2A, GATAD2B, GBX1, GBX2, GCM1, GCM2, GFI1, GFI1B, GLI1, GLI2, GLI3, GLI4, GLIS1, GLIS2, GLIS3, GLMP, GLYR1, GMEB1, GMEB2, GPBP1, GPBP1L1, GRHL1, GRHL2, GRHL3, GSC, GSC2, GSX1, GSX2, GTF2B, GTF2I, GTF2IRD1, GTF2IRD2, GTF2IRD2B, GTF3A, GZF1, HAND1, HAND2, HBP1, HDX, HELT, HES1, HES2, HES3, HES4, HES5, HES6, HES7, HESX1, HEY1, HEY2, HEYL, HHEX, HIC1, HIC2, HIF1A, HIF3A, HINFP, HIVEP1, HIVEP2, HIVEP3, HLF, HLX, HMBOX1, HMG20A, HMG20B, HMGA1, HMGA2, HMGN3, HMX1, HMX2, HMX3, HNF1A, HNF1B, HNF4A, HNF4G, HOMEZ, HOXA1, HOXA10, HOXA11, HOXA13, HOXA2, HOXA3, HOXA4, HOXA5, HOXA6, HOXA7, HOXA9, HOXB1, HOXB13, HOXB2, HOXB3, HOXB4, HOXB5, HOXB6, HOXB7, HOXB8, HOXB9, HOXC10, HOXC11, HOXC12, HOXC13, HOXC4, HOXC5, HOXC6, HOXC8, HOXC9, HOXD1, HOXD10, HOXD11, HOXD12, HOXD13, HOXD3, HOXD4, HOXD8, HOXD9, HSF1, HSF2, HSF4, HSF5, HSFX1, HSFX2, HSFY1, HSFY2, IKZF1, IKZF2, IKZF3, IKZF4, IKZF5, INSM1, INSM2, IRF1, IRF2, IRF3, IRF4, IRF5, IRF6, IRF7, IRF8, IRF9, IRX1, IRX2, IRX3, IRX4, IRX5, IRX6, ISL1, ISL2, ISX, JAZF1, JDP2, JRK, JRKL, JUN, JUNB, JUND, KAT7, KCMF1, KCNIP3, KDM2A, KDM2B, KDM5B, KIN, KLF1, KLF10, KLF11, KLF12, KLF13, KLF14, KLF15, KLF16, KLF17, KLF2, KLF3, KLF4, KLF5, KLF6, KLF7, KLF8, KLF9, KMT2A, KMT2B, L3MBTL1, L3MBTL3, L3MBTL4, LBX1, LBX2, LCOR, LCORL, LEF1, LEUTX, LHX1, LHX2, LHX3, LHX4, LHX5, LHX6, LHX8, LHX9, LIN28A, LIN28B, LIN54, LMX1A, LMX1B, LTF, LYL1, MAF, MAFA, MAFB, MAFF, MAFG, MAFK, MAX, MAZ, MBD1, MBD2, MBD3, MBD4, MBD6, MBNL2, MECOM, MECP2, MEF2A, MEF2B, MEF2C, MEF2D, MEIS1, MEIS2, MEIS3, MEOX1, MEOX2, MESP1, MESP2, MGA, MITF, MIXL1, MKX, MLX, MLXIP, MLXIPL, MNT, MNX1, MSANTD1, MSANTD3, MSANTD4, MSC, MSGN1, MSX1, MSX2, MTERF1, MTERF2, MTERF3, MTERF4, MTF1, MTF2, MXD1, MXD3, MXD4, MXI1, MYB, MYBL1, MYBL2, MYC, MYCL, MYCN, MYF5, MYF6, MYNN, MYOD1, MYOG, MYPOP, MYRF, MYRFL, MYSM1, MYT1, MYT1L, MZF1, NACC2, NAIF1, NANOG, NANOGNB, NANOGP8, NCOA1, NCOA2, NCOA3, NEUROD1, NEUROD2, NEUROD4, NEUROD6, NEUROG1, NEUROG2, NEUROG3, NFAT5, NFATC1, NFATC2, NFATC3, NFATC4, NFE2, NFE2L1, NFE2L2, NFE2L3, NFIA, NFIB, NFIC, NFIL3, NFIX, NFKB1, NFKB2, NFX1, NFXL1, NFYA, NFYB, NFYC, NHLH1, NHLH2, NKRF, NME2, NOBOX, NOTO, NPAS1, NPAS2, NPAS3, NPAS4, NR0B1, NR1D1, NR1D2, NR1H2, NR1H3, NR1H4, NR1I2, NR1I3, NR2C1, NR2C2, NR2E1, NR2E3, NR2F1, NR2F2, NR2F6, NR3C1, NR3C2, NR4A1, NR4A2, NR4A3, NR5A1, NR5A2, NR6A1, NRF1, NRL, OLIG1, OLIG2, OLIG3, ONECUT1, ONECUT2, ONECUT3, OSR1, OSR2, OTP, OTX1, OTX2, OVOL1, OVOL2, OVOL3, PA2G4, PATZ1, PAX1, PAX2, PAX3, PAX4, PAX5, PAX6, PAX7, PAX8, PAX9, PBX1, PBX2, PBX3, PBX4, PCGF2, PCGF6, PDX1, PEG3, PGR, PHF1, PHF20, PHF21A, PHOX2A, PHOX2B, PIN1, PITX1, PITX2, PITX3, PKNOX1, PKNOX2, PLAG1, PLAGL1, PLAGL2, PLSCR1, POGK, POU1F1, POU2AF1, POU2F1, POU2F2, POU2F3, POU3F1, POU3F2, POU3F3, POU3F4, POU4F1, POU4F2, POU4F3, POU5F1, POU5F1B, POU5F2, POU6F1, POU6F2, PPARA, PPARD, PPARG, PRDM1, PRDM10, PRDM12, PRDM13, PRDM14, PRDM15, PRDM16, PRDM2, PRDM4, PRDM5, PRDM6, PRDM8, PRDM9, PREB, PRMT3, PROP1, PROX1, PROX2, PRR12, PRRX1, PRRX2, PTF1A, PURA, PURB, PURG, RAG1, RARA, RARB, RARG, RAX, RAX2, RBAK, RBCK1, RBPJ, RBPJL, RBSN, REL, RELA, RELB, REPIN1, REST, REXO4, RFX1, RFX2, RFX3, RFX4, RFX5, RFX6, RFX7, RFX8, RHOXF1, RHOXF2, RHOXF2B, RLF, RORA, RORB, RORC, RREB1, RUNX1, RUNX2, RUNX3, RXRA, RXRB, RXRG, SAFB, SAFB2, SALL1, SALL2, SALL3, SALL4, SATB1, SATB2, SCAND3, SCMH1, SCML4, SCRT1, SCRT2, SCX, SEBOX, SETBP1, SETDB1, SETDB2, SGSM2, SHOX, SHOX2, SIM1, SIM2, SIX1, SIX2, SIX3, SIX4, SIX5, SIX6, SKI, SKIL, SKOR1, SKOR2, SLC2A4RG, SMAD1, SMAD3, SMAD4, SMAD5, SMAD9, SMYD3, SNAI1, SNAI2, SNAI3, SNAPC2, SNAPC4, SNAPC5, SOHLH1, SOHLH2, SON, SOX1, SOX10, SOX11, SOX12, SOX13, SOX14, SOX15, SOX17, SOX18, SOX2, SOX21, SOX3, SOX30, SOX4, SOX5, SOX6, SOX7, SOX8, SOX9, SP1, SP100, SP110, SP140, SP140L, SP2, SP3, SP4, SP5, SP6, SP7, SP8, SP9, SPDEF, SPEN, SPI1, SPIB, SPIC, SPZ1, SRCAP, SREBF1, SREBF2, SRF, SRY, ST18, STAT1, STAT2, STAT3, STAT4, STAT5A, STAT5B, STAT6, TAL1, TAL2, TBP, TBPL1, TBPL2, TBR1, TBX1, TBX10, TBX15, TBX18, TBX19, TBX2, TBX20, TBX21, TBX22, TBX3, TBX4, TBX5, TBX6, TBXT, TCF12, TCF15, TCF20, TCF21, TCF23, TCF24, TCF3, TCF4, TCF7, TCF7L1, TCF7L2, TCFL5, TEAD1, TEAD2, TEAD3, TEAD4, TEF, TERB1, TERF1, TERF2, TET1, TET2, TET3, TFAP2A, TFAP2B, TFAP2C, TFAP2D, TFAP2E, TFAP4, TFCP2, TFCP2L1, TFDP1, TFDP2, TFDP3, TFE3, TFEB, TFEC, TGIF1, TGIF2, TGIF2LX, TGIF2LY, THAP1, THAP10, THAP11, THAP12, THAP2, THAP3, THAP4, THAP5, THAP6, THAP7, THAP8, THAP9, THRA, THRB, THYN1, TIGD1, TIGD2, TIGD3, TIGD4, TIGD5, TIGD6, TIGD7, TLX1, TLX2, TLX3, TMF1, TOPORS, TP53, TP63, TP73, TPRX1, TRAFD1, TRERF1, TRPS1, TSC22D1, TSHZ1, TSHZ2, TSHZ3, TTF1, TWIST1, TWIST2, UBP1, UNCX, USF1, USF2, USF3, VAX1, VAX2, VDR, VENTX, VEZF1, VSX1, VSX2, WIZ, WT1, XBP1, XPA, YBX1, YBX2, YBX3, YY1, YY2, ZBED1, ZBED11, ZBED2, ZBED3, ZBED4, ZBED5, ZBED6, ZBTB1, ZBTB10, ZBTB11, ZBTB12, ZBTB14, ZBTB16, ZBTB17, ZBTB18, ZBTB2, ZBTB20, ZBTB21, ZBTB22, ZBTB24, ZBTB25, ZBTB26, ZBTB3, ZBTB32, ZBTB33, ZBTB34, ZBTB35, ZBTB37, ZBTB38, ZBTB39, ZBTB4, ZBTB40, ZBTB41, ZBTB42, ZBTB43, ZBTB44, ZBTB45, ZBTB46, ZBTB47, ZBTB48, ZBTB49, ZBTB5, ZBTB6, ZBTB7A, ZBTB7B, ZBTB7C, ZBTB8A, ZBTB8B, ZBTB9, ZC3H8, ZEB1, ZEB2, ZFAT, ZFHX2, ZFHX3, ZFHX4, ZFP1, ZFP14, ZFP2, ZFP28, ZFP3, ZFP30, ZFP37, ZFP41, ZFP42, ZFP57, ZFP62, ZFP64, ZFP69, ZFP69B, ZFP82, ZFP90, ZFP91, ZFP92, ZFPM1, ZFPM2, ZFX, ZFY, ZGLP1, ZGPAT, ZHX1, ZHX2, ZHX3, ZIC1, ZIC2, ZIC3, ZIC4, ZIC5, ZIK1, ZIM2, ZIM3, ZKSCAN1, ZKSCAN2, ZKSCAN3, ZKSCAN4, ZKSCAN5, ZKSCAN7, ZKSCAN8, ZMAT1, ZMAT4, ZNF10, ZNF100, ZNF101, ZNF107, ZNF112, ZNF114, ZNF117, ZNF12, ZNF121, ZNF124, ZNF132, ZNF133, ZNF134, ZNF135, ZNF136, ZNF138, ZNF14, ZNF140, ZNF141, ZNF142, ZNF143, ZNF146, ZNF148, ZNF154, ZNF155, ZNF157, ZNF16, ZNF160, ZNF165, ZNF169, ZNF17, ZNF174, ZNF175, ZNF177, ZNF18, ZNF180, ZNF181, ZNF182, ZNF184, ZNF189, ZNF19, ZNF195, ZNF197, ZNF2, ZNF20, ZNF200, ZNF202, ZNF205, ZNF207, ZNF208, ZNF211, ZNF212, ZNF213, ZNF214, ZNF215, ZNF217, ZNF219, ZNF22, ZNF221, ZNF222, ZNF223, ZNF224, ZNF225, ZNF226, ZNF227, ZNF229, ZNF23, ZNF230, ZNF232, ZNF233, ZNF234, ZNF235, ZNF236, ZNF239, ZNF24, ZNF248, ZNF25, ZNF250, ZNF251, ZNF253, ZNF254, ZNF256, ZNF257, ZNF26, ZNF260, ZNF263, ZNF264, ZNF266, ZNF267, ZNF268, ZNF273, ZNF274, ZNF275, ZNF276, ZNF277, ZNF28, ZNF280A, ZNF280B, ZNF280C, ZNF280D, ZNF281, ZNF282, ZNF283, ZNF284, ZNF285, ZNF286A, ZNF287, ZNF292, ZNF296, ZNF3, ZNF30, ZNF300, ZNF302, ZNF304, ZNF311, ZNF316, ZNF317, ZNF318, ZNF319, ZNF32, ZNF320, ZNF322, ZNF324, ZNF324B, ZNF326, ZNF329, ZNF331, ZNF333, ZNF334, ZNF335, ZNF337, ZNF33A, ZNF33B, ZNF34, ZNF341, ZNF343, ZNF345, ZNF346, ZNF347, ZNF35, ZNF350, ZNF354A, ZNF354B, ZNF354C, ZNF358, ZNF362, ZNF365, ZNF366, ZNF367, ZNF37A, ZNF382, ZNF383, ZNF384, ZNF385A, ZNF385B, ZNF385C, ZNF385D, ZNF391, ZNF394, ZNF395, ZNF396, ZNF397, ZNF398, ZNF404, ZNF407, ZNF408, ZNF41, ZNF410, ZNF414, ZNF415, ZNF416, ZNF417, ZNF418, ZNF419, ZNF420, ZNF423, ZNF425, ZNF426, ZNF428, ZNF429, ZNF43, ZNF430, ZNF431, ZNF432, ZNF433, ZNF436, ZNF438, ZNF439, ZNF44, ZNF440, ZNF441, ZNF442, ZNF443, ZNF444, ZNF445, ZNF446, ZNF449, ZNF45, ZNF451, ZNF454, ZNF460, ZNF461, ZNF462, ZNF467, ZNF468, ZNF469, ZNF470, ZNF471, ZNF473, ZNF474, ZNF479, ZNF48, ZNF480, ZNF483, ZNF484, ZNF485, ZNF486, ZNF487, ZNF488, ZNF490, ZNF491, ZNF492, ZNF493, ZNF496, ZNF497, ZNF500, ZNF501, ZNF502, ZNF503, ZNF506, ZNF507, ZNF510, ZNF511, ZNF512, ZNF512B, ZNF513, ZNF514, ZNF516, ZNF517, ZNF518A, ZNF518B, ZNF519, ZNF521, ZNF524, ZNF525, ZNF526, ZNF527, ZNF528, ZNF529, ZNF530, ZNF532, ZNF534, ZNF536, ZNF540, ZNF541, ZNF543, ZNF544, ZNF546, ZNF547, ZNF548, ZNF549, ZNF550, ZNF551, ZNF552, ZNF554, ZNF555, ZNF556, ZNF557, ZNF558, ZNF559, ZNF560, ZNF561, ZNF562, ZNF563, ZNF564, ZNF565, ZNF566, ZNF567, ZNF568, ZNF569, ZNF57, ZNF570, ZNF571, ZNF572, ZNF573, ZNF574, ZNF575, ZNF576, ZNF577, ZNF578, ZNF579, ZNF580, ZNF581, ZNF582, ZNF583, ZNF584, ZNF585A, ZNF585B, ZNF586, ZNF587, ZNF587B, ZNF589, ZNF592, ZNF594, ZNF595, ZNF596, ZNF597, ZNF598, ZNF599, ZNF600, ZNF605, ZNF606, ZNF607, ZNF608, ZNF609, ZNF610, ZNF611, ZNF613, ZNF614, ZNF615, ZNF616, ZNF618, ZNF619, ZNF620, ZNF621, ZNF623, ZNF624, ZNF625, ZNF626, ZNF627, ZNF628, ZNF629, ZNF630, ZNF639, ZNF641, ZNF644, ZNF646, ZNF648, ZNF649, ZNF652, ZNF653, ZNF654, ZNF655, ZNF658, ZNF66, ZNF660, ZNF662, ZNF664, ZNF665, ZNF667, ZNF668, ZNF669, ZNF670, ZNF671, ZNF672, ZNF674, ZNF675, ZNF676, ZNF677, ZNF678, ZNF679, ZNF680, ZNF681, ZNF682, ZNF683, ZNF684, ZNF687, ZNF688, ZNF689, ZNF69, ZNF691, ZNF692, ZNF695, ZNF696, ZNF697, ZNF699, ZNF7, ZNF70, ZNF700, ZNF701, ZNF703, ZNF704, ZNF705A, ZNF705B, ZNF705D, ZNF705G, ZNF706, ZNF707, ZNF708, ZNF709, ZNF71, ZNF710, ZNF711, ZNF713, ZNF714, ZNF716, ZNF717, ZNF718, ZNF721, ZNF724, ZNF726, ZNF727, ZNF728, ZNF729, ZNF730, ZNF732, ZNF735, ZNF736, ZNF737, ZNF74, ZNF740, ZNF746, ZNF747, ZNF749, ZNF750, ZNF75A, ZNF75D, ZNF76, ZNF761, ZNF763, ZNF764, ZNF765, ZNF766, ZNF768, ZNF77, ZNF770, ZNF771, ZNF772, ZNF773, ZNF774, ZNF775, ZNF776, ZNF777, ZNF778, ZNF780A, ZNF780B, ZNF782, ZNF783, ZNF784, ZNF785, ZNF786, ZNF787, ZNF789, ZNF79, ZNF790, ZNF791, ZNF792, ZNF793, ZNF799, ZNF8, ZNF80, ZNF800, ZNF804A, ZNF804B, ZNF805, ZNF808, ZNF81, ZNF813, ZNF814, ZNF816, ZNF821, ZNF823, ZNF827, ZNF829, ZNF83, ZNF830, ZNF831, ZNF835, ZNF836, ZNF837, ZNF84, ZNF841, ZNF843, ZNF844, ZNF845, ZNF846, ZNF85, ZNF850, ZNF852, ZNF853, ZNF860, ZNF865, ZNF875, ZNF878, ZNF879, ZNF880, ZNF883, ZNF888, ZNF891, ZNF90, ZNF91, ZNF92, ZNF93, ZNF98, ZNF99, ZSCAN1, ZSCAN10, ZSCAN12, ZSCAN16, ZSCAN18, ZSCAN2, ZSCAN20, ZSCAN21, ZSCAN22, ZSCAN23, ZSCAN25, ZSCAN26, ZSCAN29, ZSCAN30, ZSCAN31, ZSCAN32, ZSCAN4, ZSCAN5A, ZSCAN5B, ZSCAN5C, ZSCAN9, ZUP1, ZXDA, ZXDB, ZXDC, ZZZ3
Column: 13578_2020_487_MOESM3_ESM.xlsx-TF_enrichment-TF
Caption: analysis was performed on up- and downregulated genes from different analysis with the Cytoscape v**3**  Additional file 3. Detail of all differentially regulated genes and enriched gene ontology ontologies during the differentiation. Significantly enriched GO terms generated from ClueGO plugin for both up and downregulated genes in NPCs. Details of transcription factor enrichment analysis using ChEA3

Paper: PMC7594431
